Source: Rummagene, which extracts columns of genes from supplementary tables. Genes are given as human symbols even where the study used another organism, and not in the table's order.

Genes (253): ZFAND2A ENAH FASN ZNF487 MRPL42 TMEM41B SCX CASP1 MICAL2 CRACR2B PCOLCE PLGLB1 ASB9 IER5 TSHZ1 ACTN3 ZNF614 ORMDL1 COQ10A RPE MAP3K6 PENK ZNF205 OAZ3 FOXO1 ABHD18 DENND3 SCARA3 PDE8A GEM FCHSD1 SIGLEC1 SNAI3 ZNF567 PCDHGB6 ARID5A FICD KBTBD3 MARCKSL1 ZNF37A FUT1 PRR3 ICAM2 GCNT2 STING1 ACOT7 SH3KBP1 HSPB1 SPAG8 RHBDF1 ST20-MTHFS THTPA PRSS50 OTUD1 AMPH BBC3 MACIR RFC3 BAALC TNNI3 RAB17 ABCA1 A1BG RNASE4 WDR90 PHF13 ASTN2 CLEC3B ARHGEF37 BGLAP ITGBL1 CHAD IL16 SLC26A1 DDI2 FLRT3 TNFRSF10B IGFN1 GSDMB PAQR9 TNFRSF12A FBXL8 SUSD2 CX3CL1 TMEM158 PTCH1 ARG2 TREX1 NEK10 NMRK2 CA14 CRAMP1 TSSK4 PNP IL6R TRIM38 CREB5 CDC42EP1 CPT1A SLC35E3 EGR1 ABI3BP CSKMT PEX26 SEMA6D UBE2N CAPN6 GABARAPL1 RAD51B PLXND1 ROBO3 RGS16 FSCN1 CHST3 LOXL3 C11orf96 BLOC1S3 ARHGAP5 CKMT2 RBM12 NANOS1 ZNF324 PAPLN FXN ANGPTL4 RIN1 ASB4 HMOX1 LCA5L USP54 UBTD1 SLC25A53 MORN4 TDP1 TMEM192 ICAM1 ARAP3 NAIF1 PYCARD ZNF527 CIDEC ZSCAN31 CYP2J2 AP4M1 LAMB3 CTH SDCBP2 TRIM21 POP4 TRARG1 MAP1B CLASP2 ACTA2 JDP2 DNM1 SLC22A3 EBF4 CX3CR1 SCARB1 ARHGDIG TRAPPC5 CYP11A1 PWWP2A MASP1 NRG4 CD44 PDLIM4 RIMKLB HOXA3 NNMT NOG ITIH3 NUSAP1 MCM9 CYB5D1 ATF7IP2 CCDC192 ETFBKMT BTG2 BAIAP2 ADH1B CEP43 EIF4EBP3 AKR1B15 CFAP68 KCNC4 BGN CSF3 PEDS1 MYOF MT1M PDP1 TNNT2 SOX6 FBXO16 KIAA1671 PPP1R13L ZNF585A CCL2 DUSP8 LNX1 GPAT2 ZBTB12 FHIP1A RHNO1 HYI SLC23A2 SLAIN1 RGS19 COL14A1 DDHD1 LDLR MYLK4 SLCO4A1 CCN1 SLC25A33 GBP2 ZNF226 BDH1 MAPK4 H2AX NME9 ZNF701 RPS23 LRRC14B CRIP2 PFKFB4 ART5 ZNF778 CXCR6 SAMD14 FAM43B TNIK ACOT11 RHBDF2 C1QTNF9B BCL6 XIRP1 NEU4 ZKSCAN7 SMAD7 CD300LG ICA1 IDUA ATAT1 ROM1 CIBAR1 UNKL ETS2 MED28 PMM2 FSD1L NFKBIZ
Column: PHY2-10-e15176-s001.xlsx-3_Blinded_FC_Genes-Results_from_blinded_analysis_Genes_meeting_fold-change_criteria
Caption: collected at the Institute for Exercise and Environmental Medicine under approved IRB protocol STU **1**  Supplementary Material  Click here for additional data file

Genes (140): COX4I1 UBC RRAD SLC25A25 PPP1R3C MYLK2 NEB HHATL MYOM3 CA3 TMEM70 MYOZ1 FBP2 MYL3 S100A6 PGAM2 TXNIP SMTNL1 COX6C TNNC1 PPP1R27 EEF2 SMPX RPL8 FHL1 TRIM63 TPM3 UBA52 GOT1 HBA2 B2M PLN GAPDH FLNC S100A1 PDK4 FHL2 ECH1 FABP3 CSRP3 G0S2 RACK1 ACADVL TPT1 RPL11 ENO3 MB PTP4A3 HCFC1R1 PDLIM3 CRYAB TUBA8 NRAP EEF1G TNNC2 RPL38 XIRP1 MYH7 TAGLN COX6B1 MYL11 HBB RPS24 STAC3 MYL2 RPL10 RPS20 CKM HSPB1 APOD PKM TNNI1 RPS23 MUSTN1 RPL31 TSPAN8 CASQ1 RPL41 HMOX1 MYBPC1 MYOT ATP2A2 TPI1 PFN2 TRDN TCAP KLHL41 BCL6 FNDC5 RPL35 EIF4A2 RPL37A PADI2 COX7A1 TNNI2 CKMT2 AMPD1 TNNT3 STRIT1 MYF6 ATP2A1 COQ10A HSPB6 LDHA MYH6 PEBP4 ACTA1 TUBA4A PGM1 MYL1 TNNT1 MYH2 COX7C RPS15A HSPB7 YBX3 RPS6 SLC25A4 HSPA8 RPL4 MYBPC2 SKP1 DES COX6A2 SLN NMRK2 ANKRD23 KLHL40 MDH1 ALDOA ANKRD2 MYH1 HSPB8 HBA1 SLC16A3 RPL32 RPL30 ACTN3 TPM1 TPM2
Column: PHY2-10-e15176-s001.xlsx-4_Blinded_Rel_Var-Results_from_blinded_analysis_Genes_with_high_relative_TPM_variance_across_all_pairs
Caption: collected at the Institute for Exercise and Environmental Medicine under approved IRB protocol STU **1**  Supplementary Material  Click here for additional data file

Genes (17): ACTN3 BCL6 TNFRSF12A IGFN1 CA14 NMRK2 HMOX1 CKMT2 ACTA2 KIAA1671 COQ10A BTG2 OTUD1 HSPB1 RPS23 XIRP1 TRAPPC5
Column: PHY2-10-e15176-s001.xlsx-5_Blinded_Final_Gene_Set-Results_from_blinded_analysis_Genes_appearing_in_both_fold-change_and_relative_variance_gene_lists
Caption: collected at the Institute for Exercise and Environmental Medicine under approved IRB protocol STU **1**  Supplementary Material  Click here for additional data file

Genes (1345): C10orf143 LRP4 SLC25A5 CDK17 PHF13 PGF APBB1 FZR1 MRPL58 ASNS TOM1 ZNF821 AXIN1 FASTKD1 LEAP2 ZBED3 FARP2 RBMX SDHB BACH2 ATP5PO MAD2L1BP COX18 CDK11B TP63 DBT DCAF11 ABHD17C ZFP36 UVRAG MPC1 COPRS ZNF581 MECR CXCL2 GPI SMCO4 FARP1 WDR37 TBCB CCL2 ABHD10 SLC2A11 RELB NDUFB9 MDH1 SMG1 L3MBTL1 NDUFA8 NDUFV2 DMAC1 MCCC2 PGBD4 LTF TPP1 NSMF GTPBP8 SNRNP70 C15orf61 ISLR2 NUSAP1 SYNGR1 SLN TIMM13 NF2 MXI1 LDB3 RNF187 AIMP2 CHCHD3 E2F8 RAB11FIP5 TRIM26 EFR3B BZW2 WIPI1 ANGPTL4 SP1 HDAC3 HSPB8 EWSR1 SLC25A44 HMBS SLC33A2 MICOS13 MRPS34 CRAMP1 AP5B1 ENOX1 NDUFA2 ATP5MK ZNF598 HHATL KLC4 NDUFV1 KAT8 CEP170B BCOR DDIT3 EMC4 ZNF30 MALSU1 LRRC14B SFPQ HMGN3 P4HTM PARD6G UCK2 ADSL NDUFB7 MRPS23 SEMA4B PTOV1 SH3KBP1 IL18BP SUPT6H DAPK1 SLC22A4 HSPD1 WNT9A ZNF211 CA4 MYH2 ZNF26 FABP3 PARP12 SERPINF1 SMARCC1 TULP4 DBNDD2 HGSNAT SIKE1 PARP9 EIF4B ABCF3 THY1 HACL2 DYRK1B CDKN1A TEDC1 SLC11A2 PDK3 GALT PROX1 ETNPPL HS3ST5 SLC18B1 SUPT5H COX7C MCEE PARP3 TNKS ZSCAN5A MRPL37 VEGFD MTURN ENY2 FUNDC2 ITGB1BP1 MLH1 TMEM120A PPP1R3E MASP1 IGFN1 MTSS2 SLC1A4 ZNF227 TNXB SLC35B4 CHCHD10 ECSIT CMBL HMGN2 SLC26A6 ZNF219 SIRPA ISCA1 NLRC5 LYPLA1 MTLN H3-3B SLC25A4 GYS1 IRF7 TTC39B SGSM2 GAK WASHC2A OGFR RBM20 AMPD1 PKP1 ATP5F1A IBA57 NDUFS7 TBC1D17 FEM1B ADSS1 CHAC1 SIRT5 KLKB1 SRSF4 NUDT22 DHTKD1 CXCL16 CTDNEP1 NDUFB3 KCNA5 PRICKLE1 PEX12 MSRB1 AURKAIP1 ZNF629 B2M UQCC3 MFN2 BAHD1 FAM229A TBC1D10B TIMM22 PDIA3 ASPA HYCC1 HDHD5 FASTK MYCBP GLYR1 PLPP6 AFAP1L1 BEND7 BACH1 COX6C ADK PPP1R3C FKBP7 ASPNAT SLC8A3 GPR135 HCCS MRPS28 ART3 CD9 SKP2 DHRS4L2 HLA-B ZNF274 FBXO40 MRPS30 NOL3 SKP1 FASTKD4 SEMA3B NDUFC2 PTPN21 SMDT1 TMEM256 KGD4 CLCN7 SLC9A7 LBP SPART OCRL FMC1 LAMB2 NDUFS6 CEBPD ABLIM3 HLA-DQB1 BSG HOXC4 WBP2 UQCRB SMAD4 DHRS4 CRYM COQ9 DHRS7 CYP4V2 CEP85 MRPL34 FN3K TMEM129 CISD3 TRIM69 MRPL18 SF1 PLK2 RFWD3 TPI1 TAP2 C14orf180 ELP5 ABHD15 ZNF511 KHSRP SYNPO2 FSD2 PDLIM3 RBM8A MIDN NUDT16L1 RGS3 PPARA PLEKHH1 MRPS35 MAP10 TRIM32 PDP1 PPM1F NDUFB10 SLC38A1 TIMM44 DDR1 COX5B TAP1 ATF3 NARS1 HNRNPDL ZNF318 HGH1 GEMIN4 TP53I11 PRRC2B LDHD NOCT MRPS27 NDUFA10 UQCRC1 TIMM17A IBTK LTO1 SNX12 COX7A2 PCGF5 ACYP2 CDC42EP3 STK17A RHBDF1 RNF123 BRD1 SRSF5 DDX17 MRPL19 WFS1 RAD52 DHODH FGD4 MAP1S GGCT SLC40A1 DRG2 POLE PFKFB4 ARHGEF10L SQOR CDH15 SFXN1 PPTC7 HSD17B10 KSR1 DDX24 H2AX ZNF234 COX14 COL27A1 KMT2B PTP4A3 TIMMDC1 GNPTAB TUFM KHNYN SLC16A1 FLYWCH2 PDHB MIGA2 CUTA MYORG NIPAL3 EXTL1 FAHD1 GANC RPP14 MRRF DNAJC25 EIF4A2 PLEKHO1 ZNF704 TRAPPC2B PLCG1 FAM174B MTPAP PRSS56 ETS2 SMC1A TFEB PLBD2 BTN3A2 SVIP RCAN2 SLC25A12 ZFP28 ZNF496 ECPAS MTRF1L UBN1 DVL2 LRRC42 RFK TRMT44 ADD1 OGA PITX2 ESRRA TP53INP1 HLA-DRB1 RAB7B MCU SIX5 UQCR10 EBP CCN1 MTCL1 ALDH1B1 ACO2 HLA-DPB1 GBA2 SLC26A9 STC2 HDDC2 FCER1A APLN HSPB1 DDIT4L FH TPCN1 TCEA3 PNRC1 MMUT SNX30 ARK2C MYBBP1A DCXR MCF2L SLC7A6 CIB2 TUBA8 CYFIP2 PPL ZNF350 FRAS1 ICAM3 RNPS1 TNFRSF10B DBI ABHD11 CERS1 CIB1 PKDCC ATP6V1A RPL36AL ERVK3-1 SSRP1 PTS NOS1 AK1 GINS2 WDR12 DOK5 RNGTT IDH2 UIMC1 AFG1L PGP IFI27L1 NINJ2 CHPT1 DLAT FRMD8 CA14 DHCR7 ZYG11B TULP3 CUL1 MRPL2 EIF4A1 FBXL22 APRT TSPAN8 DAXX ASB10 AKR1B15 SART1 NDUFA6 CKMT2 PFKP FHOD1 ARG2 CITED4 RGS12 MT-CO2 ZC2HC1C RIIAD1 ETHE1 MRPL4 MRPL11 CCDC9 CCDC51 MRPL23 MAMDC4 SRM EXD2 ZCCHC24 COA3 SPTB PSMD11 HRC DIO2 UGP2 ZFHX2 MCRS1 NDNF PAFAH2 PKM TXNL4A SCN4B PSMB8 GNB2 PDSS2 DPP6 UQCC2 KIF26A XPC PTPA ITGA9 MTMR1 ELP2 ETFDH MAFG SIAH1 ATP5MC1 SHANK3 MTA1 CAV3 CARD10 PARP1 SHBG TNFRSF14 MRPL47 OGDH TACC3 SCAF1 CDK5RAP3 UQCRC2 GDPGP1 RDH13 KLF10 NDUFA1 CDK2AP2 BCKDK GSE1 RHOBTB1 SYVN1 UTP4 ZNF226 ATP5ME RNF168 PIK3R6 UBAP1L SIPA1L3 ABCB8 THPO SIRT3 TP53RK RELA GPRASP1 NDUFAB1 NEFM ATP5PB MOV10 SH3BGRL3 C3orf18 PPP3R1 UBAP1 CARNS1 SEMA6C DNAJC27 ADM SLC35F5 FBP2 COX8A PFDN1 TCTN3 PNKD HDDC3 GGT7 SOX13 DNTTIP1 PTGR1 DAPK3 SLC35H1 FAM162A PELI3 NMRK2 CRAT ZNF740 ABCC4 RRS1 PDHX CPTP ABTB1 NDUFB8 SLC25A3 RCN2 HLA-E OPA3 COXFA4 FZD9 FGGY CD82 ELP6 RHOB FOXP4 CXCL9 TMT1A DNAJC19 TBX3 PDCD7 AHNAK CYB5B CELF2 DECR1 GBX1 AIG1 IFIT3 UQCRFS1 COQ5 ENDOG DUSP23 IFI27 JUN HLA-DQA1 ERBB3 GHITM TAOK2 SLC23A2 MN1 BOLA3 MRPS7 HLA-A PHPT1 CHPF2 SSH3 AP5M1 SH3BP2 HERPUD2 EIF5A NDUFAF4 SDHC SIN3A MED15 ATP5PF PMF1 NAXD NFATC2IP YTHDC1 NDUFS4 GAL3ST1 UBTD1 NLRX1 ATF6B NAP1L1 POLR1A H1-10 CIZ1 ACTMAP ENPP5 ATP5MG EOLA1 DUSP1 VEGFB UFSP1 OSBPL11 UBAC1 LENG8 PRR33 PDE4A FCGR2B NPTX1 PCCB CDC34 RPL37 CXCL12 PDHA1 BNIP3L SREBF1 CERS5 LRRC39 MTIF2 CISD1 PPP1R3B AK3 ACAD9 PC NSFL1C LYNX1 HEATR3 ABAT SLC5A6 MIPEP AKT2 RAPGEF5 RALGDS CCDC28B SUCLA2 DEXI JPH1 GIGYF1 TMIE PAQR9 DHDDS MAOB COTL1 CALM1 MED28 ACAD10 BDH1 SDHAF4 ERP29 PLXNA2 RNF19B GON7 KLHL12 GLS ZNF212 EZH1 PDSS1 MEAF6 MRPL12 SCART1 ANAPC16 CTNNBIP1 KLHL38 PRADC1 USP20 KDM3B PRKAB1 ACAT1 SYF2 ANKRD12 CBX7 MRM1 IL18 GTF2IRD2 TSEN34 COL3A1 GATAD2B HIGD1A ANKRD10 PKD1L1 UTP15 MCUR1 PERM1 GOT1 CMSS1 TRIM72 ACSL1 TFRC REC8 HLA-DRA CPNE1 EIF3K ACKR3 NUDT8 JCAD AKAP1 PNPLA7 CEBPA UQCRH CHRNB1 SBK1 TSPYL2 SLC29A1 CFAP95 DLD GADD45A TOMM40L SLC48A1 DNAJB12 HDGFL2 SCN3B TSPO CSNK1D ZNF417 SLC41A1 LIX1L TMX2 VPS8 LINGO4 RNF216 MUL1 RASA3 SQSTM1 PDE11A OSBPL7 PINK1 DMAC2 NUDT6 C17orf75 RTL8C VPS29 KIT BAK1 ZNF266 RPS4X MEGF8 SLC25A30 PRUNE1 NUDT19 CYCS CS AATF TECR TRAK2 CALCOCO1 HNRNPM SCN2B HOGA1 ATP5F1B CCNB1IP1 VIPR2 TRIM28 STAT2 MECP2 OLIG1 SUCLG1 PPP1R16A MBD1 ADAMTS4 PPM1J IAH1 OLFM1 PLPP5 ERMP1 KYAT1 FBL LIPT2 CDCA7 AFDN TRUB2 BPGM PARVB HLA-C KDM8 MIMS1 ASB18 MAN2C1 FSTL3 FOXJ2 TSPAN15 CYC1 TYMP RTN4IP1 LMTK2 HGS BBS4 SPRYD7 CIAO2A DLST SLC6A8 NOXA1 LMOD1 MLXIPL SLBP ATAD1 NAXE ABCB4 FAM43A MAFK GABARAPL1 MMP15 GBP2 KIF13B WDR13 PYGO2 PITX3 SLC24A3 IRF8 METTL3 PCID2 VPS72 RNF13 BCKDHB FGF6 RECQL4 YPEL5 MMACHC UQCRHL GOT2 CCDC167 YPEL3 TTF2 JSRP1 FAM120A KLHL36 RAB3A MRPS12 LAMTOR5 IQCB1 PDGFB VDR TMEM178A ATG4C ARHGAP17 ITGB1BP2 HADH PIR FTL MPC2 MCM7 PHB2 MTCH2 GSTO1 OXNAD1 EIPR1 CREG1 CNBD2 LIMK2 DAAM2 COX4I1 PLAAT4 SLC2A4 NDUFA5 GADL1 CCNG1 KAZALD1 SYPL2 SAMD4B KCNC3 UQCR11 OSER1 FAIM2 WNT4 ZNF684 H2BC5 COA7 OTUD1 ICAM2 SH2B1 FAM219A NEURL1B TIMM21 FRRS1 ADH1C PHOSPHO1 EPHX1 APOOL FOXO1 GSTK1 HINT2 AHDC1 PM20D2 IFT122 BCAP31 BLCAP BRI3BP LOXL4 QRSL1 APOO RPS24 COQ6 TMEM183A CDK5RAP2 FURIN OPLAH BMAL1 NDUFS1 MT-ND6 PLB1 OGFRL1 CHST3 MYH7B OIP5 TEPSIN TMOD1 MICOS10 SMPX MRPL27 PIDD1 GM2A PRPF3 FLVCR2 DVL3 HJV COA6 FAM216A RILP HSPA12B MMRN2 YIF1B PA2G4 TMEM53 SERPINA5 TRIM54 NDUFS8 SNTA1 SPPL3 ZNF333 TST TEF AP1S2 CA11 NFIL3 USP36 CKB MRPS18B COX6B1 SCO1 MSANTD3 SLC25A19 MGST3 CDK11A ZNF273 CHTF8 CLDN5 MTRES1 SLC2A5 UQCRQ H6PD ARMC6 SPSB1 MUTYH CPSF7 UBE2E3 NDUFS3 GCDH KDM5C MXD4 TMEM126A ZNF433 PLEKHM1 DNAJC1 PPIF CDKN1C ABHD1 AMPD3 TP53INP2 WDR62 GTPBP1 ERCC8 SLC16A3 METAP1D MBOAT7 CXXC1 ANKLE2 RIN1 COQ3 ATP5F1D CHRDL2 PARD3 DIDO1 GATB DDX20 RYR1 APOD HSPA9 PDXK PHF1 FIBP TJAP1 RNF14 OSBPL3 MRPL41 DNM1L SHISA2 PAM RHNO1 PGAM2 FOXRED1 UBE2G1 ZBTB2 KANK3 SH3RF2 CX3CL1 NAPEPLD AIFM1 HLA-F MDH2 ERG28 ODAD4 CHRNA1 DDX42 RPP25L PDK4 COX10 OXCT1 COX7B WDR70 NMNAT1 TNIK ANAPC15 KARS1 TRMT10A RPS27L TAF13 HNRNPL RWDD1 PXMP2 PGS1 MSRB2 PITPNM1 SDHA RGS9BP C11orf71 ZNF423 TMUB2 LDHA RGS10 MYOG PI4K2A NNT GLRX2 TSPAN14 LAMB3 ZNF777 ZFYVE27 CDIN1 CTNNBL1 ATP5F1E HSPE1 EGFLAM FLCN OPA1 ASTN2 ITGB5 ZNF512B NFATC3 TPO HES6 PMVK AARS1 TMEM233 PCMTD2 FDX1 MRPL22 RRAD SLC2A12 NAF1 NSD2 MOCS1 ATP5F1C ANK1 NR6A1 NDUFB6 RTCA NUB1 MYPN SCHIP1 MRPS5 ADCY1 P2RX6 HMGB2 CCSAP CIAPIN1 HMOX2 LYSMD4 FAH MLLT6 NOMO1 CAD CXCL14 UCK1 MTFP1 ZNF395 PRDX1 LSMEM2 KIZ DCAF16 C6orf136 NDUFA9 CASQ2 RPL15 ZCCHC17 RING1 VBP1 HSPBP1 BBC3 PTCD2 EFNA1 LRCH4 ENG MKRN1 ALDH9A1 EIF3B CDAN1 GLRX RSL1D1 ARPC5L GCHFR USP6 ZMPSTE24 ATP5MJ RAB11FIP3 ZYX SIN3B CCR3 CECR2 LIMK1 SV2B LMO1 NEURL2 MT-CO1 NUP88 MPP1 MYOT CRTC2 PPP1CB PHF23 INIP TIMM8A OLFML2B INAFM2 CPSF2 PTGES3L DPP7 PLCE1 ATP5MC3 CHMP1B ITGA6 NDUFS2 PODNL1 SLC25A11 AEN ENO3 LDHB ALKBH8 LACTB2 NDUFAF5 KDM3A HLA-DPA1 PECAM1 COX6A2 CEP68 BSCL2 CBR1 NFS1 N4BP2L1 SNCB IRF1 SORBS1 COL28A1 RAB11B MRPL35 GNG5 RBL1 SMAP2 CALCOCO2 LRRC52 PPP1R1C ARHGAP33 TRIM55 CNNM4 LMO7 COX11 ACTN3 GPT SLC9A2 COX5A WNK2 TACC2 GPR157 ZNFX1 MTERF1 LRRC25 RNF5 UQCC6 ALDH1L2 BRMS1 ZDHHC7 COA1 GLUD1 RAMP1 AJM1 IDI1 PPA1 ALAS1 DDX51 BRPF3 CARM1 NINJ1 TARS1 MRPL49 MPI SPATS2L ZNF768 HK2 GSTM4 BSDC1 SLC61A1 IMPDH2 IMMT PARP14 ASB2 MTFR1L MRPL21 RASL12 YY1 TACO1 CINP PPP1R16B CENPT APOL2 SLC16A10 EIF4H SLIRP HSPB6 BTG2 IER5 CD74 MRPL15 TMEM141 ACOT11 TERF2IP PRNP MT-CO3 MRS2 KCTD8 IDH1 ANGPTL2 ACAA1 MT-ND5 ABCA7 GFPT1 AP5Z1 ACSS1 COMTD1 TXN2 KHDC4 COQ10A HOMER1 ZNF155 TLN2 ECI2 POLR3K TNRC6B PHF11
Column: PHY2-10-e15176-s001.xlsx-6_BR-CON_DEGs-Results_Differentially_expressed_genes_DEGs_in_BR-CON_subjects
Caption: collected at the Institute for Exercise and Environmental Medicine under approved IRB protocol STU **1**  Supplementary Material  Click here for additional data file

Genes (132): PRCP PDLIM4 A2M LANCL1 SDC4 NDNF GARIN1A PCMTD2 CHRDL2 MASP1 USP46 TMEM38B GABBR2 GNG11 CHAC1 AFDN HOXB3 KIT CPT2 NME9 NEU1 WHAMM ABLIM3 MEPCE IFRD1 KIF25 DIPK2B C1QTNF9 DUSP8 APLNR CAMK2A SLC19A2 SASH1 TSC22D2 LGALSL ARF4 JUND IRS2 PCNT ZNF740 PHACTR2 MYC PSMD8 LXN LRRC52 CLDN5 CREB5 DHTKD1 CCDC197 PPP1R16B POLDIP3 CXCL12 PPP1R27 RGS14 BTN3A1 COL15A1 PLEKHH3 ERG NR4A3 SV2B CYGB FLCN GABARAPL1 ABRA PDP1 PPP2R1B NUPR1 ZNF219 RBM23 PDE7B CHST3 CCN1 RSAD1 ENAH RPN1 IP6K2 HERC6 YAP1 ALDH1B1 JAM2 SIK2 TBX3 MYCT1 FKBP9 HLA-DPA1 TPO GBP4 MECOM SLC45A3 DDX27 TMCC2 NES RAB11FIP3 DUSP16 RNF122 MKNK2 DLL4 AVIL LBP NRP1 SEC61A1 MRTFB ACE ITGA6 MBTPS2 GPD1L BUD31 NPC1 XIRP1 ALPK3 JCAD TRIM38 HDAC5 NEURL1B PECAM1 PCDH12 PLP2 FEZ2 VGLL2 PDE7A BTG2 ZNF366 F8 GJA1 BTN3A3 OTUD1 ZNF395 OSGEPL1 MYOZ2 VWA7 FSTL3 LDB2
Column: PHY2-10-e15176-s001.xlsx-7_BR-EX_DEGs-Results_Differentially_expressed_genes_DEGs_in_BR-EX_subjects
Caption: collected at the Institute for Exercise and Environmental Medicine under approved IRB protocol STU **1**  Supplementary Material  Click here for additional data file

Paper: PMC8823189
